Source: Rummagene, which extracts columns of genes from supplementary tables. Genes are given as human symbols even where the study used another organism, and not in the table's order.

Genes (30): ATF3, BATF3, EGR1, EGR2, ELL2, ETS2, FOS, FOSB, GAS7, GLIS3, HEY1, IRF9, JUNB, KDM6B, KLF4, MAFF, NFATC2, NFE2L3, NFIA, NR4A2, NR4A3, OSR2, PAX1, PROX1, PYGO1, RELB, RFX2, SKIL, SOX4, ZFPM2
Column: mmc2.xlsx-Sheet1-Unnamed_0
Caption: 66 as receptors, and 56 as signaling molecules by the PANTHER gene ontology database (**Table S1**)  Table S1. Transcription Factors, Receptors, and Signaling Molecules Upregulated in Quiescent and Activated HuSCs, Related to Figure 2The 30 most highly upregulated transcription factors, receptors, and signaling molecules, as defined by the PANTHER gene ontology database, derived from RNA-seq comparisons of quiescent and activated huSCs. Loci for which the average fragments per kilobase of exon per million fragments mapped (FPKM) was <5 were excluded

Genes (30): ARNT2, CAVIN4, CREB3L1, DLX3, DNTTIP1, DPF3, FOXM1, GTF2E1, HOXB7, HOXB8, MEF2C, MYBL2, MYOD1, MYOG, NDC80, PAX8, PHF19, PRRX2, RBM24, RFXANK, RUNX2, SMAD9, SMYD1, SUPT3H, TWIST1, UHRF1, ZMAT3, ZNF280B, ZNF556, ZNF93
Column: mmc2.xlsx-Sheet1-Unnamed_1

Genes (30): C5AR1, CADM2, CALCR, CD14, CD200, CD36, CUBN, CXCR4, EPHB6, FGFR1, GPR146, GPR183, HTR4, IL11RA, IL12RB2, IL6R, LRG1, LRP4, OXER1, PDGFRB, PIM1, PTGER1, RET, RXRG, RYR3, SIK3, SORL1, TGFBR3, THBD, TSHR
Column: mmc2.xlsx-Sheet1-Unnamed_2

Genes (30): ADGRG1, AMIGO2, BDKRB1, CHRND, CMKLR2, DNTTIP1, ERBB3, F2R, FCER1G, FOLR1, GPR176, IL21R, ISLR, ITGB2, LOX, LOXL1, LOXL2, LPAR4, LRRC17, LUM, MPL, MRC2, PAQR4, PAQR5, PTPRR, RAMP1, REEP1, TNFRSF11B, ULBP2, VLDLR
Column: mmc2.xlsx-Sheet1-Unnamed_3

Genes (26): ABTB2, ANGPTL4, BMP2, CHRDL2, CLCF1, CXCL8, EDN3, EFNA2, ETS2, FBLN5, FGL2, FRZB, IGF1, LTBP1, LTBP4, MCF2L2, MGP, NAMPT, NPPC, NPY, PLXNC1, SNED1, SPATA21, SPRY1, TMEFF2, TRAF3
Column: mmc2.xlsx-Sheet1-Unnamed_4

Genes (30): BAX, CCL26, CD151, CRLF1, ECT2, EDN1, EFEMP1, EFNA5, FBLN2, FGF7, IGF2, LGALS1, MDK, MSTN, NOG, NRP1, NTF3, PLCB4, SDC3, SEMA3C, SH3KBP1, SIRPA, STC2, TGFBI, THBS2, THY1, TMEFF1, TRAIP, WNT5A, WNT5B
Column: mmc2.xlsx-Sheet1-Unnamed_5

Paper: PMC4624935
